Paper: PMC9882050
Gene lists read by software from the paper's tables and supplementary files (Rummagene). Names were converted to human gene symbols, whatever the organism studied; row order is not kept.

Column: media-1.docx-0-Target; nihpp-2023.01.10.523446v1.nxml--Description_of_key_sensory_neuron_genes_and_known_connections_to_SCD
Caption: three sickle cell disease (SCD) lines (CREM004i-SS2-1, CREM017i-SS19-2, CREM032i-SS48-1) were utilized in these experiments (**Table S2**)
Genes (19): HCN1, SCN9A, CRLF2, P2RX4, CCR1, CACNA2D1, TRPM3, TRPM8, CCR2, CCR3, CD4, CCR5, TRPV1, TRPA1, CHRNA9, TRPC5, TRPV4, CCL2, P2RX3

Column: nihpp-2023.01.10.523446v1.nxml--Target
Caption: Alpha and Beta (CSF2Ra, CSF2Rb), and Endothelin Receptor Type A and B (ETRa, ETRb) (**Table 2B**)  Key sensory neuron gene transcript expression analyzed by qRT-PCR for HC and SCD iSNs.No significant differences in transcript expression of cytokine receptors (A), immune response and vasoconstriction related receptors (B), and ion channels (C, D) were identified between HC and sCd iSNs as analyzed by qRT-PCR. Higher trends for differences between HC and SCD iSN gene expression are marked with a diamond (◊, ns). Values for each target are normalized to housekeeping gene (GAPDH) and Ct values for each sample were normalized to a single HC sample value to calculate relative fold change (ΔΔCT) in gene expression. Independent t-tests for each target were used to analyze differences in expression between HC and SCD samplesA. Cytokines & ReceptorsCCR1CCR2CCR3CCR5◊CCL2B. Immune Response & VasoconstrictionCD4CRLF2CSF2RaCSF2Rb◊ETRaETRbC. Ion Channels – Nociceptor RelevantHCN1Nav1.7P2X3P2X4CACNA2D1CHRNA9D. Ion Channels – SCD Pain SpecificPiezo1Piezo2TRPA1TRPC5TRPM3TRPM8◊TRPV1TRPV4
Genes (17): SCN9A, CHRNA9, CCR3, TRPM3, CCR5, P2RX3, TRPC5, CCR1, P2RX4, CACNA2D1, CCR2, TRPM8, HCN1, CD4, TRPV4, TRPA1, CRLF2
